Paper: PMC10719294
Gene lists read by software from the paper's tables and supplementary files (Rummagene). Names were converted to human gene symbols, whatever the organism studied; row order is not kept.

Column: 41467_2023_44080_MOESM4_ESM.xlsx-8_cne-Emapper_Gene_Name
Caption: ultra-conserved non-coding elements (UCNEs) shared between Nematostella and Scolanthus (Supplementary Notes; Supplementary data file **8**)  Supplementary Data 1 - 14
Genes (48): EGR1 WDR33 NRDC CUL5 SP5 RXFP1 PRRC2A ZMAT2 TACR2 KANSL1L RAD23B FOXB2 GBE1 NKX2-2 NKX3-2 TAF4B NANOS1 GNAL MGAT3 ELAVL4 RAB3GAP1 BICRA GNA14 SNRNP70 ABCB8 OTP TMEM94 PITHD1 ADGRD1 FOXL2 WDR45 FOXA2 NKX2-3 MTHFS USP24 PRKACB SOX14 DYNC2I2 ACSL1 ARID5B CYTH1 TRMT5 NFYB GATAD2A QRFPR MSX1 MXD1 PURG
